Paper: PMC12682941
Gene lists read by software from the paper's tables and supplementary files (Rummagene). Names were converted to human gene symbols, whatever the organism studied; row order is not kept.

Column: ANA-98-1283-s016.docx-0-Gene
Genes (382): BACH2, CBLB, CCL1, KLRC4, IL25, IRF4, CCL22, CXCL10, JUNB, IL21, CXCL11, BCL6, TNFRSF25, CCR7, GZMB, ITGAM, GNLY, SLC25A37, CXCR5, HLA-DRA, CD4, GIMAP5, BIRC3, IFITM2, IL2RA, CD63, AZU1, FN1, TRAT1, ADGRE1, FOSB, CD86, CR2, LIPA, FCER1G, CD1C, CD70, CCR2, CD274, IL1B, ARG1, EGR1, CD160, LCK, LRRC32, CD79B, FCER2, IL1R2, KLRG1, EOMES, CCND2, CCR5, LYN, IL3, F5, CXCR4, PTGDR2, TLR8, CPA3, CXCL3, GZMH, RORC, AURKB, VSIG4, GIMAP2, CXCR6, CCR10, RORA, CXCR2, FTH1, CXCL2, IRF8, CD36, APOBEC3G, PIK3IP1, BCL2, TNFRSF8, IL4, BCL2A1, CCR1, DOCK8, CD28, KDELR1, TIGIT, PTPRC, CTLA4, PDCD1, CMTM2, LY86, IL12RB2, CD9, LEF1, DEFA4, IL22, KCNE3, IL33, NT5E, IL2, CCR4, IFNG, CD33, YBX3, STAT3, FOXP3, CD69, CD247, LGALS9, PASK, CD3G, RNASE2, GZMA, VSIR, TNFRSF17, NIBAN3, NCAM1, LAIR2, TNF, RPN2, ANXA5, FLT3, BLNK, SNCA, GAPDH, MYO18A, TCF4, BCL11B, AOC3, IL7R, TLR7, HLA-A, BIN2, ALAS2, PRDM1, LAT2, CD44, MMP9, IL18RAP, FCN1, BPI, FYB1, TLR2, PRF1, ITGAX, TOP2A, IGBP1, CCR3, B3GAT1, IER3, IL17A, CD48, F13A1, CD5, CCL4, CXCL1, DEFA3, JCHAIN, GZMK, LGALS1, BLK, IFNA1, IL31, TPSAB1, FOXP1, CLEC10A, RNASE6, GNAI2, C1QA, ARL4C, PIK3AP1, RGS1, PMCH, POU2AF1, IL12A, CCL19, MMP12, CXCL8, CCL13, APOE, CD79A, HLA-DQB1, ZBTB16, IL13, HMMR, IL2RB, QPCT, LGALS3, ICOS, CXCR1, S100A12, TNFSF13, CD6, THBD, FOXO1, IL12RB1, IL17F, IL15, UBE2C, MGST1, CASP5, VEGFA, TGFBI, NINJ2, CTSD, IKZF1, SELPLG, C1QB, KLRF1, NRP1, CD34, TGFB1, CD38, CD22, KIT, CD163, IL9, SLC7A7, CXCL16, ZBED2, ZAP70, TNFRSF13C, CSF2, TGFB3, RUNX3, LILRB4, CCL5, DUSP1, TSPAN32, LAG3, NCR3, LAMP1, XBP1, STAT4, ADA, IL5, IL18R1, LIF, CD244, PCNA, TRIB2, CD80, SPP1, TBX21, CX3CR1, LAT, CXCR3, CD300A, S100A9, CD1A, ITGA4, CXCL5, CHI3L1, NAMPT, VNN2, S100A10, MME, CD200, MCM4, AQP9, JUN, CD3E, TYMS, IL18, CD8A, ELANE, FUT4, DUSP4, CSF3, KIR2DL1, TXK, FYN, CD27, CTSG, CD2, TNFRSF4, TCF7, TNFSF8, NKG7, CD8B, CTSW, KLRK1, CD52, TLR9, CCL20, ADGRG3, LTA, CCR8, HLA-DPA1, KLRC3, TNFSF14, CD1B, PDIA6, GAB2, CLEC4E, AIM2, CD209, CNOT2, TNFSF10, HLA-DMA, SELL, LAMP3, IFITM3, MKI67, MYC, IL6, BTG1, NCOR2, LAP3, TREM1, STAT5A, ZNF683, CCL3, STAT6, PDIA4, BAX, IL15RA, TNFSF13B, CNTNAP3, IL4R, CST7, PI3, CD72, CCL2, HAVCR2, ENTPD1, VPREB3, FAS, MS4A1, FASLG, IFNGR1, MCM2, IL1RN, STAT1, BTLA, CD14, CD40, CD37, DPP4, CCR9, MZB1, FCER1A, VPS28, RIPOR2, CHI3L2, CXCL13, LTB, IL32, CLEC4D, TCL1A, ICAM1, PCLAF, EPX, ITGAE, IL33R, CD74, KLRB1, IL3RA, FOSL1, IKZF2, FCGR3A, CXCL9, CD7, DUSP2, CLC, VMO1, KLRC1, PTTG2, PSEN1, CEACAM8, CCL17, CD3D, MITF, EGR3, PAX5, ATF6B, ITGB2, IL23R, TMEM97, CMKLR1, CD24, EBF1, TNFRSF9, THBS1

Column: ANA-98-1283-s001.docx-0-Unnamed_0
Genes (242): LYN, CD86, DOCK8, IGBP1, CD38, CD52, BCL6, CBLB, IL18RAP, FCER2, PDIA6, CXCR4, CTSW, GZMB, QPCT, IL15RA, CD63, CD6, MYO18A, JUNB, ITGB2, CD28, CSF3, ICOS, CD4, LIPA, PRF1, CTSD, SLC25A37, CD79B, FCN1, CNOT2, RNASE2, BPI, HLA-A, CD3E, CLEC4E, RPN2, CD209, CASP5, IL18, PCNA, CLEC10A, KLRF1, CD274, RNASE6, IL12A, LAMP1, GAPDH, STAT1, MITF, CD3D, VSIG4, S100A9, TBX21, JCHAIN, LAT2, MGST1, IFNGR1, IL3RA, YBX3, CXCL3, VNN2, LEF1, TNF, IFITM2, CD300A, CXCL5, BAX, CD27, BIN2, CD9, AIM2, KLRC1, CTSG, GZMA, GZMH, KDELR1, CXCL16, TRAT1, CMTM2, MYC, LGALS1, FCER1G, CD244, MCM2, CD22, EGR3, FOXO1, FYN, CXCL10, CD247, ITGAX, HLA-DPA1, IL7R, LRRC32, PSEN1, CXCL8, ICAM1, TNFSF13B, IL18R1, CD37, TGFBI, CCL20, ATF6B, CCND2, GIMAP2, LILRB4, TSPAN32, PDIA4, TCF7, ITGAE, CD1B, ENTPD1, GZMK, IL1B, XBP1, ARL4C, IKZF1, CCR2, FTH1, HAVCR2, STAT3, APOBEC3G, NRP1, TNFSF14, KLRG1, S100A12, DUSP2, SELPLG, IL12RB1, IL15, TRIB2, THBS1, STAT4, LAT, BTLA, IRF4, LAP3, CXCL2, LY86, IL23R, STAT5A, TGFB1, FUT4, PIK3IP1, CCL4, BIRC3, NKG7, GNAI2, IL4R, ITGAM, FYB1, MS4A1, BCL2A1, IL32, BCL2, RUNX3, CCL3, PTTG2, GNLY, TREM1, CD36, PTPRC, CHI3L2, VSIR, ITGA4, NINJ2, FLT3, C1QA, CXCL1, VEGFA, IL1RN, NCOR2, CD3G, LGALS9, PRDM1, VPS28, SNCA, FOSL1, HLA-DMA, FCGR3A, F13A1, CD2, CD14, NAMPT, CX3CR1, TNFSF8, HLA-DRA, THBD, PAX5, TNFRSF8, CD44, S100A10, CD1A, CD8A, FCER1A, STAT6, CD74, F5, SLC7A7, ANXA5, IL6, CD79A, CD33, RIPOR2, AQP9, TMEM97, CCL5, IER3, LCK, HLA-DQB1, CLEC4D, BLNK, IRF8, CD48, MCM4, CD69, JUN, TLR7, CD163, IFITM3, GIMAP5, CXCR2, CD80, CD5, SELL, CD8B, TNFSF13, BCL11B, LGALS3, CD40, TLR8, PASK, CCL2, TCF4, ADGRE1, CCR5, CMKLR1, AURKB, TNFSF10, KCNE3

Column: ANA-98-1283-s002.docx-0-M1
Genes (10): HLA-DMA, FCN1, HLA-DPA1, GAPDH, CD37, LAMP1, SELL, HLA-A, ITGB2, S100A12

Column: ANA-98-1283-s002.docx-0-M2
Genes (10): DOCK8, SLC7A7, TNFSF13, JUNB, CXCL8, XBP1, TNFSF13B, LY86, CD36, FYB1

Column: ANA-98-1283-s002.docx-0-M3
Genes (10): NCR3, TNFRSF13C, CCL22, MKI67, ALAS2, MZB1, KLRF1, CPA3, C1QA, CD79A

Column: ANA-98-1283-s002.docx-0-M4
Genes (12): CXCL1, ICAM1, IL6, CCL4, LAMP3, CSF3, IL1B, CCL2, CCL3, CXCL2, CD80, CD274

Column: ANA-98-1283-s002.docx-0-M5
Genes (24): NKG7, TRIB2, CD5, ZNF683, LAIR2, RORC, TBX21, TGFB3, CD2, IL2RB, RORA, PRF1, CD8B, NCOR2, DPP4, GZMH, GNLY, CCR7, KLRB1, CD3G, GZMA, DUSP4, IKZF2, B3GAT1

Column: ANA-98-1283-s013.docx-0-Gene
Genes (9): ZBTB16, ICAM1, KLRB1, CXCR4, GNLY, CCR1, LGALS3, IL1B, CD163
